Paper: PMC5866832
Source: Rummagene, which extracts columns of genes from supplementary tables. Genes are given as human symbols even where the study used another organism, and not in the table's order.

Column: 204_2017_Article_2114.nxml--Supplier
Caption: Liver S9 fractions used are summarized in Table **1**  Characteristics of S9 fractions as provided by the supplier including own laboratory data obtained according to OECD guideline (ECVAM 2014)CorningCYP2A6CYP2B6CYP2C8CYP2C9CYP2C19CYP2D6CYP2E1CYP3AXenoTech
Genes (8): CYP2A6, CYP2B6, CYP2C19, CYP2C8, CYP2C9, CYP2D6, CYP2E1, CYP3A4
